Paper: PMC12763942
Source: Rummagene, which extracts columns of genes from supplementary tables. Genes are given as human symbols even where the study used another organism, and not in the table's order.

Column: 12957_2025_4112_MOESM1_ESM.docx-0-Gene
Genes (23): PREX2 KMT2C PCM1 RECQL4 FAT1 KAT6B USP8 SDHA ERCC4 BARD1 SMO ERBB2 FANCA ZFHX3 CUX1 TSC2 PDE4DIP CBLB SETBP1 SND1 MYH9 HIP1 RPL10

Column: 12957_2025_4112_MOESM1_ESM.docx-1-Gene
Genes (40): SPEN ZNF84 SYNE1 TCERG1L C2CD3 OR6C6 VWF SRSF10 ZC3HAV1 VWDE MTRF1 CDH9 ROS1 KMT2C TSC2 TSNARE1 TAAR2 SYDE2 ABHD18 BPTF DRP2 JPH2 SYT16 OR2W1 GLRA1 CSRNP3 PHF19 MUC5AC KIF27 STAG1 DKK2 MMP28 KIF2B SDK2 NETO1 NKX2-5 ATP1A4 ZNF235 ZNF782 GNPAT
